Paper: PMC10666371
Gene lists read by software from the paper's tables and supplementary files (Rummagene). Names were converted to human gene symbols, whatever the organism studied; row order is not kept.

Column: 12877_2023_4457_MOESM3_ESM.xlsx-Sheet3-Protein_name_those_were_used_in_this_study_The_last_4_proteins_were_not_utilized_in_Protein_Protein_Interaction_network
Caption: Supplementary Material 3
Genes (428): ABCA1, ABCB1, ABCB11, ABCB4, ABCC1, ABCC2, ABCC3, ABCC4, ABCG2, ACE2, ACHE, ACIN1, ADCY8, ADCYAP1, ADORA1, ADORA2A, ADRB1, AGT, AIFM1, AKT1, ALB, ALDH1A1, ALDOA, AMN, ANGPT2, ANP32B, AP1S1, APP, AQP4, ARC, ARHGAP45, ASAH1, ASNS, ASPH, ATF3, ATF4, ATP1A1, AVP, AZGP1, BACE1, BAD, BAK1, BAX, BCAN, BCHE, BCL2, BCL2L1, BDNF, BIRC5, BMP1, BMP6, BNIP3, C4A, C5AR1, CA2, CACNA1C, CADM3, CALCA, CAMK2A, CAMK2D, CAMKK2, CASP1, CASP2, CASP3, CASP7, CASP8, CASP9, CAT, CCL11, CCL16, CCL2, CCL27, CCL5, CCND1, CCNE1, CD177, CD200R1, CD274, CD300C, CDH1, CDK1, CDK5, CDK6, CDKN1A, CDKN1B, CEBPB, CES2, CHAT, CHI3L1, CHKB, CHRM1, CHRM2, CHRM4, CHRNB2, CKM, CLU, CNR1, COL1A1, COMT, CREB1, CREM, CRH, CRP, CRTAM, CST5, CTNNB1, CTSB, CTSL, CTSS, CTSV, CX3CL1, CXCL1, CXCL2, CXCL5, CXCL6, CXCL8, CYCS, CYP19A1, CYP1A1, CYP1A2, CYP1B1, CYP2B6, CYP2C19, CYP2C8, CYP2C9, CYP2D6, CYP2E1, CYP3A4, CYP3A5, DBH, DCAF8, DDIT3, DEPP1, DLG4, DPYSL2, DPYSL3, DRD1, DRD2, DRD3, DUSP1, EDN1, EFNA4, EGFR, EGR1, EGR2, EGR4, EIF2AK3, EIF2S1, EIF4EBP1, ELK1, ENO1, ENO2, ENO3, EPO, ERN1, EZH2, EZR, F3, FABP1, FAS, FCGR3B, FGF16, FGF2, FKBP5, FNDC4, FOS, FOSB, FSHB, G6PD, GABRA1, GABRA4, GABRB1, GABRB2, GABRB3, GABRD, GABRG2, GAD1, GAD2, GADD45A, GAL, GAP43, GART, GCLC, GDPD3, GFAP, GH1, GJA1, GLUL, GNAI2, GNAS, GOT2, GPT, GPX1, GRIA1, GRIA2, GRIK2, GRIN1, GRIN2A, GRIN2B, GSK3B, GSR, GSTM1, GSTP1, HAGH, HGF, HIF1A, HMGB1, HMGCS1, HMOX1, HOMER1, HPN, HPX, HRH1, HRH2, HSD17B4, HSF1, HSP90AA1, HSPA1A, HSPA5, HSPA8, HSPD1, HTR1A, HTR2A, HTR2C, ICAM1, ID2, IFNG, IGF1, IL10, IL12A, IL12B, IL1A, IL1B, IL2, IL24, IL25, IL4, IL5, IL5RA, IL6, IL7R, INHBE, INS, INSIG2, ITGA5, ITGAM, ITGB1, JUN, JUNB, KCNH2, KITLG, KLKB1, LCN2, LDLR, LHB, LITAF, LRIG3, LSS, MAN2B2, MAOA, MAOB, MAP2, MAPK1, MAPK14, MAPK3, MAPK8, MBP, MCL1, MIA, MICA, MIF, MKI67, MMP9, MPO, MSMO1, MTNR1B, MTOR, MYC, NAAA, NBL1, NCAN, NEFH, NEFL, NFE2L2, NFKB1, NFKBIA, NGF, NGFR, NOS1, NOS2, NPPA, NPPB, NPY, NQO1, NR0B2, NR1D1, NR1I2, NR1I3, NR2C2, NR3C1, NR4A2, NRCAM, NREP, NSF, NTRK2, NUPR1, ODC1, OPRD1, OPRK1, OPRM1, ORM1, PAPPA, PARP1, PCNA, PDK4, PDYN, PENK, PER1, PER2, PF4, PGD, PHYH, PID1, PLA2G2A, PLA2G4A, PLCB1, PLG, PMP2, POMC, POR, PPARG, PPIA, PPM1B, PPP1R15A, PPP3CA, PRKCB, PRL, PTEN, PTGS2, RELA, RELN, REN, RET, RETN, RGMA, RGS2, RGS4, RSPO1, RTN4R, S100A12, S100A9, S100B, SCD, SDC1, SERPINA3, SERPINE1, SERPING1, SFRP2, SGK1, SIRT1, SLC17A6, SLC17A7, SLC1A1, SLC22A1, SLC22A2, SLC22A3, SLC22A4, SLC22A5, SLC22A7, SLC22A8, SLC2A1, SLC2A3, SLC3A2, SLC47A1, SLC47A2, SLC5A3, SLC6A3, SLC6A4, SLC6A6, SLC7A11, SMOC2, SMPD1, SNCA, SOD1, SOD2, SPP1, SQSTM1, SRC, SREBF1, STAR, STAT3, STX1A, SULT1A1, SYN1, SYP, TAC1, TAGLN, TEK, TGFB1, TH, THBD, THBS1, THRA, THY1, TIMP1, TLR4, TMPRSS2, TNF, TNFRSF10B, TNFRSF1A, TNFSF10, TNFSF9, TP53, TRH, UBA52, UGT1A1, UGT1A6, UGT1A9, UNG, VCAM1, VCAN, VEGFA, VGF, VLDLR, WFIKKN1, WIPI1, WWC1, XBP1

Column: 12877_2023_Article_4457.nxml--Hub_Protein_s_Name
Caption: were receptor drugs, one is a stimulant, and one is a mucolytic agent (Table **2**)  The repurposed drug agents associated with the hub-proteins of deliriumMAPK1Arsenic-trioxideMAPK3TP53AspirinJUNIrbesartanEphedrine-(racemic)STAT3AcitretinSRCPonatinibDasatinibBosutinibRELAAcetylcysteineAKT1HSP90AA1DLG4
Genes (11): AKT1, DLG4, HSP90AA1, JUN, MAPK1, MAPK14, MAPK3, RELA, SRC, STAT3, TP53

Column: 12877_2023_Article_4457.nxml--Target_proteins
Genes (10): AKT1, DLG4, HSP90AA1, JUN, MAPK1, MAPK3, RELA, SRC, STAT3, TP53
